Gene lists read by software from the paper's tables and supplementary files (Rummagene). Names were converted to human gene symbols, whatever the organism studied; row order is not kept.

Genes (5): TG PPARA ANGPTL3 APOC3 HSD11B1
Column: 41598_2025_Article_87490.nxml-Table_1-Primary_pharmacological_action

Paper: PMC11762976
